Source: Rummagene, which extracts columns of genes from supplementary tables. Genes are given as human symbols even where the study used another organism, and not in the table's order.

Genes (9): AXIN2, CCN1, CCN2, COL1A1, DEPTOR, EIF4H, MAP2K6, RUNX2, YAP1
Column: 41375_2024_2168_MOESM1_ESM.pdf-0-RT-qPCR_mRNA_primers

Genes (10): CCN1, CCN2, CDK2, CXCL10, ICAM1, IFIT2, NCBP2, XPO1, YAP1, ZW10
Column: 41375_2024_2168_MOESM1_ESM.pdf-1-Unnamed_0

Paper: PMC10997508
